Paper: PMC9295398
Source: Rummagene, which extracts columns of genes from supplementary tables. Genes are given as human symbols even where the study used another organism, and not in the table's order.

Column: 12859_2022_4841_MOESM1_ESM.xlsx-Aging-related_gene_set-Symbol
Caption: The validation dataset (GSE**1**)  Additional file 1: Supplementary Table 1. The aging-related gene set from the National Genomics Data Center
Genes (498): A2M, AARS1, ABL1, ADCY1, ADCY2, ADCY3, ADCY4, ADCY5, ADCY6, ADCY7, ADCY8, ADCY9, ADH1B, ADH5, ADIPOQ, ADIPOR1, ADIPOR2, AGPAT2, AGTR1, AIFM1, AKT1, AKT1S1, AKT2, AKT3, ALDH2, ALDH9A1, APEX1, APOC3, APOE, APP, APPL1, APTX, AR, AREG, ARHGAP1, ATF2, ATF4, ATF6B, ATG101, ATG13, ATG5, ATM, ATP5PO, ATR, AXL, BAK1, BAX, BCL10, BCL2, BCL2A1, BCL2L1, BDNF, BIRC2, BIRC3, BLM, BMAL1, BMI1, BMP2, BMP6, BRCA1, BRCA2, BSCL2, BTK, BUB1B, BUB3, C1QA, CACNA1A, CALR, CAMK4, CAMKK2, CARD10, CAT, CBX7, CCL1, CCL13, CCL19, CCL20, CCL21, CCL26, CCL3, CCL4, CCL7, CCN2, CCNA2, CD14, CD40LG, CD55, CD9, CDC42, CDK1, CDK7, CDKN1A, CDKN2A, CDKN2B, CEBPA, CEBPB, CETP, CFLAR, CHCHD2, CHEK2, CISD2, CLOCK, CLU, CNR1, COQ7, CREB1, CREB3, CREB3L1, CREB3L2, CREB3L3, CREB3L4, CREB5, CREBBP, CSF2RB, CSNK1E, CTF1, CTNNB1, CXCL1, CXCL12, CXCL2, CXCL5, CXCL6, CXCL8, CYCS, DBN1, DCTN1, DDIT3, DGAT1, DLAT, DLL3, E2F1, EDARADD, EEF1A1, EEF1E1, EEF2, EFEMP1, EGF, EGFR, EGR1, EHMT1, EHMT2, EIF4E, EIF4E1B, EIF4E2, EIF4EBP1, EIF5A2, ELN, EMD, ENO1, ENO2, EP300, EPOR, EPS8, ERBB2, ERCC1, ERCC2, ERCC3, ERCC4, ERCC5, ERCC6, ERCC8, ESR1, FADS1, FAS, FBP1, FEN1, FGF21, FGF23, FGF7, FGFR1, FGFR3, FLT1, FOS, FOXL2, FOXM1, FOXO1, FOXO3, FOXO4, GAPDH, GCK, GCLC, GCLM, GDF11, GDF15, GH1, GHR, GHRH, GHRHR, GPX1, GPX4, GRB2, GRIA2, GRN, GSK3A, GSK3B, GSR, GSS, GSTA4, GSTP1, GTF2H2, H2AX, HBP1, HDAC1, HDAC2, HDAC3, HELLS, HESX1, HGF, HIC1, HIF1A, HK3, HMGB1, HMGB2, HOXB7, HOXC4, HRAS, HSF1, HSP90AA1, HSPA1A, HSPA1B, HSPA8, HSPA9, HSPD1, HTRA2, HTT, IFNB1, IGF1, IGF1R, IGF2, IGFBP1, IGFBP2, IGFBP3, IKBKB, IKBKG, IL15, IL1A, IL1B, IL1R1, IL2, IL2RB, IL2RG, IL6, IL6ST, IL7, IL7R, INS, INSR, IRS1, IRS2, IRS4, ITGA2, JAK2, JUN, JUND, KCNA3, KCNAB3, KL, KRAS, LEP, LEPR, LMNA, LMNB1, LRP2, MAP3K14, MAP3K5, MAP3K7, MAPK14, MAPK3, MAPK8, MAPK9, MAPT, MAX, MDM2, MED1, MIF, MLH1, MMP1, MMP10, MMP12, MMP13, MMP14, MMP2, MMP3, MMP7, MSRA, MT-CO1, MT1E, MTOR, MVK, MXD1, MXI1, MYC, MYD88, MYLK, NBN, NCOR1, NCOR2, NFE2L1, NFE2L2, NFKB1, NFKB2, NFKBIA, NGF, NGFR, NLRP3, NOG, NR3C1, NRAS, NRG1, NUDT1, PAPPA, PARP1, PCK1, PCMT1, PCNA, PDGFB, PDGFRA, PDGFRB, PDPK1, PECAM1, PEX5, PIAS4, PIDD1, PIGF, PIK3CA, PIK3CB, PIK3CD, PIK3R1, PIK3R2, PIK3R3, PIN1, PLAU, PLAUR, PLCG1, PLCG2, PMCH, PML, POLA1, POLB, POLD1, POLG, PON1, POU1F1, PPARA, PPARG, PPARGC1A, PPM1D, PPP1CA, PRDX1, PRKAA1, PRKAA2, PRKAB1, PRKAB2, PRKACA, PRKACB, PRKACG, PRKAG1, PRKAG2, PRKAG3, PRKCA, PRKCB, PRKCD, PRKCQ, PRKDC, PROP1, PSAT1, PSEN1, PTEN, PTGES, PTGS2, PTK2, PTK2B, PTPN1, PTPN11, PYCR1, RACK1, RAD51, RAD52, RAE1, RB1, RB1CC1, RECQL4, RELA, RELB, RET, RFC4, RGN, RHEB, RICTOR, RIGI, RIPK1, RORA, RPA1, RPS6KA5, RPS6KB1, RPS6KB2, RPTOR, S100B, SDHC, SERPINB2, SERPINE1, SESN1, SESN2, SESN3, SHC1, SIN3A, SIRT1, SIRT3, SIRT6, SIRT7, SLC13A1, SNCG, SOCS2, SOD1, SOD2, SP1, SPRTN, SQSTM1, SST, SSTR3, STAT3, STAT5A, STAT5B, STK11, STUB1, SUMO1, SUN1, SYK, TAB1, TAB2, TAF1, TBP, TCF3, TERF1, TERF2, TERT, TFAP2A, TFDP1, TGFB1, TICAM1, TIMP1, TIMP2, TIRAP, TLR4, TMEM67, TNF, TNFAIP3, TNFRSF10C, TNFRSF11A, TNFRSF11B, TNFRSF13C, TNFRSF1A, TNFRSF1B, TNFSF11, TNFSF13B, TNFSF14, TOP1, TOP2A, TOP2B, TOP3B, TOPORS, TP53, TP53BP1, TP63, TP73, TPP2, TRADD, TRAF1, TRAF2, TRAF3, TRAF6, TRAP1, TRIM25, TRPS1, TRPV1, TSC1, TSC2, TXN, UBB, UBE2I, UCHL1, UCP1, UCP2, UCP3, ULK1, VCAM1, VCP, VEGFA, VEGFC, WNT2, WRN, XIAP, XPA, XRCC5, XRCC6, YWHAZ, ZAP70, ZMPSTE24

Column: 12859_2022_4841_MOESM3_ESM.docx-0-Characteristics
Caption: higher in those with lower expression of siglec7 (p = 0.048, HR 1.54, CI 1.00–2.**3**)  Additional file 3: Supplementary Table 3. Univariate and multivariate analyses to reveal the prognostic value of the siglec family in acute myeloid leukemia using information from 151 acute myeloid leukemia patients at the cancer genome atlas database
Genes (14): CD22, CD33, MAG, SIGLEC1, SIGLEC10, SIGLEC11, SIGLEC14, SIGLEC15, SIGLEC16, SIGLEC5, SIGLEC6, SIGLEC7, SIGLEC8, SIGLEC9
